Paper: PMC5053731
Source: Rummagene, which extracts columns of genes from supplementary tables. Genes are given as human symbols even where the study used another organism, and not in the table's order.

Column: oncotarget-07-28356.nxml--Panel_of_genes_analyzed
Caption: Out of **3**  Summary of mutations identifies in 322 patients with metastatic colorectal cancerGeneKRASNRASHRASBRAFPIK3CAEGFRPDGFRAFGFR1RETAKT1ERBB2
Genes (6): ABL1, AKT1, AKT2, BRAF, EGFR, ERBB2

Column: oncotarget-07-28356.nxml--Unnamed_1
Caption: Out of **3**  Summary of mutations identifies in 322 patients with metastatic colorectal cancerGeneKRASNRASHRASBRAFPIK3CAEGFRPDGFRAFGFR1RETAKT1ERBB2
Genes (6): FGFR1, FGFR3, FLT3, HRAS, KRAS, NRAS

Column: oncotarget-07-28356.nxml--Unnamed_2
Caption: Out of **3**  Summary of mutations identifies in 322 patients with metastatic colorectal cancerGeneKRASNRASHRASBRAFPIK3CAEGFRPDGFRAFGFR1RETAKT1ERBB2
Genes (5): KIT, MET, PDGFRA, PIK3CA, RET

Column: oncotarget-07-28356.nxml--Unnamed_0
Caption: Out of **3**  Summary of mutations identifies in 322 patients with metastatic colorectal cancerGeneKRASNRASHRASBRAFPIK3CAEGFRPDGFRAFGFR1RETAKT1ERBB2
Genes (11): AKT1, BRAF, EGFR, ERBB2, FGFR1, HRAS, KRAS, NRAS, PDGFRA, PIK3CA, RET
